Paper: PMC9535573
Gene lists read by software from the paper's tables and supplementary files (Rummagene). Names were converted to human gene symbols, whatever the organism studied; row order is not kept.

Column: jpd-12-jpd223277.nxml--Blood
Caption: associations between inflammatory profiles in blood and CSF with phenotypical characteristics is given in **Table 2**  Findings of levels of inflammatory markers in association with clinical characteristics in sporadic PD patients in blood (serum, plasma) and CSF from 01/2012-12/2021C3C4CCL2 MCP-1CRPCX3CL1 FractalkineCXCL10 IP-10FABPIL-1ßIL-1RAIL-2IL-4IL-6IL -8IL-10IL-12p40IL-15IL-17AIL-18IFN-yMMP10S100BSAA Serum amyloid ASCFTNF-αsTNFR1 sTNFR2sVCAM1YKL-40
Genes (14): C3 C4A CHI3L1 CRP IL10 IL15 IL17A IL18 IL2 IL4 IL6 KITLG MMP10 S100B
